Paper: PMC12215885
Source: Rummagene, which extracts columns of genes from supplementary tables. Genes are given as human symbols even where the study used another organism, and not in the table's order.

Column: 41419_2025_7797_MOESM2_ESM.docx-3-Name
Genes (6): YBX1, CREB1, ETFA, LDHA, IL1A, SOX12
